Paper: PMC8559160
Gene lists read by software from the paper's tables and supplementary files (Rummagene). Names were converted to human gene symbols, whatever the organism studied; row order is not kept.

Column: zcab042.nxml--Gene
Caption: like cellular adhesion (P-value = 0.04478) and migration (P-value = 0.0866) (Figure 5D, Table **3**)  Biological pathways obtained after GO enrichment of common genes between RNA-seq and ChIRP-seq datasets. Detail description of genes under each pathway is given belowSignal Transduction (GO:0007165, p.val: 0.005062523)TGFGD1ANK2PDE1BNRXN2NRXN3PDGFRBCHN1PTCH2HPGDSNeurotransmitter secretion (GO:0007269, p. val:0.009331)DGKICytoskeleton organization (GO:0007010, p.val: 0.010913659)WTIPCTNNA2Positive regulation of phospholipase C activity (GO:0010863, p. val: 0.025440324)PTAFRVocalization behavior (GO:0071625, p.val:0.039299)Cell differentiation (GO:0030154, p.val: 0.042536642)IGSF10CPLX2TDRD6TP53ZIC1Neuron cell-cell adhesion (GO:0007158, p. val:0.044788079)Negative regulation of smoothened signaling pathway (GO:0045879, p.val:0.05296437)SERPINE2Regulation of small GTPase mediated signal transduction (GO:0051056, p.val:0.056180682)ARHGAP29
Genes (21): ZIC1, NRXN3, DGKI, FGD1, ARHGAP29, PTCH2, TDRD6, CPLX2, ANK2, TG, PDGFRB, SERPINE2, PDE1B, CHN1, PTAFR, WTIP, TP53, IGSF10, CTNNA2, HPGDS, NRXN2
